Paper: PMC4662869
Gene lists read by software from the paper's tables and supplementary files (Rummagene). Names were converted to human gene symbols, whatever the organism studied; row order is not kept.

Column: v1.xml-Table_2-Host_Gene
Genes (5): EVL, DNM3, EGFL7, HOXD3, COL27A1
